Paper: PMC6442002
Gene lists read by software from the paper's tables and supplementary files (Rummagene). Names were converted to human gene symbols, whatever the organism studied; row order is not kept.

Column: mmc6.xlsx-Sheet1-Supplementary_Table_6_The_correlation_between_expression_of_six_cytokines_and_glioma_characteristic
Caption: expression of these six cytokines also correlated with increased malignancy in gliomas (Fig. S11a-c, **Table S6**)  Table S6The correlation between expression of six cytokines and glioma characteristic
Genes (6): MDK SAA1 VEGFA IL6 TNFSF4 C5

Column: mmc5.xlsx-Sheet1-Supplementary_Table_5_The_differential_expression_of_DDR_related_cytokines_in_GME_and_DDR_related_gene
Caption: in GME were positively correlated with the DDR scores in glioma cells (Fig. 3a, **Table S5**)  Table S5The differential expression of DDR related cytokines in GME and DDR related gene
Genes (10): C5 RAD50 TNFSF4 TP53 VEGFA SAA1 ATM MDK IL6 ATR
